Paper: PMC8060647 (part 1 of 2)
Gene lists read by software from the paper's tables and supplementary files (Rummagene). Names were converted to human gene symbols, whatever the organism studied; row order is not kept.

Column: table4.xlsx-PD_related_genes-Symbol
Caption: Click here for additional data file
Genes (1720): HBG2, SCN1A, BMPR2, HSPA5, CHAT, MT-ND1, SOX11, RPL6, COL5A2, PEX5, TMPRSS6, DNAH8, NDUFB3, REM1, GNB4, ADAM10, OGG1, COPA, HTR6, ADAM17, ADRB1, ABCA4, TIMP3, ATP6AP2, CCDC180, FUS, NCF2, PSEN1, CPOX, TCEANC2, WNT10B, VMA21, GRIK2, STK11, XBP1, RAB10, LOXL3, ZFYVE26, TMEM126B, IL6, RAB11A, SLC16A10, AFG3L2, POLDIP2, TNF, UGT1A9, SLC2A1, NSMCE2, PENK, ISL1, AMPD1, TOMM20, IRS2, AGL, SLC20A2, USP40, PVALB, POGLUT1, BICD2, SP110, MPHOSPH6, DRD2, COQ8A, NDUFA13, GABRG2, GAMT, FBXO7, COL13A1, DCTN1, IGF2, PPP1R9B, NR4A2, DNAJC13, GAK, PFN1, CTIF, MOGS, DBH, BCL2L1, CTNNB1, EGFR, RNF19A, NCF1, PON2, KIF1B, CUL9, STX1B, GLS, BAG5, NBN, BTD, GRK2, PRDM10, GDF6, GSR, CD44, TMEM70, NCSTN, CNNM2, ACTA2, SEPTIN5, FLI1, CDK5, PGAM2, HUWE1, IGF1R, ELAVL4, NOS1, COL4A2, SPART, SPTLC1, NFE2L2, REST, ORC6, IL10, KDR, PECAM1, VAMP2, TNFRSF10B, DNMT1, GLUD2, GRN, VCP, CYP2E1, SNAP25, SLCO3A1, CCR6, AVP, SYT12, CSNK1D, CAPN1, FTH1, NQO1, TMEM240, KCNQ2, POR, MGME1, DCUN1D1, CYP3A7, MAOB, TAAR1, GLI1, DDIT3, GNAL, RYR1, ANXA7, NR1H4, GPR65, IAPP, RABEP2, VPS35, SLCO1B1, SLC11A1, MCIDAS, CDH2, MPZ, NTF3, LMNB1, TBC1D5, NDUFAF2, ATP7A, TIA1, MT-CYB, SULT1A4, TTR, SEMA3A, ASCL1, ESR2, NAIP, FOXD3, TUBB3, BRINP1, CREBBP, PURA, SLC25A4, CFTR, CNTN1, SLC1A3, PKD1L3, CDKL5, ANKRD50, UBA1, TBX1, PRKAG2, DSC3, ODC1, CALM1, LPL, PIK3CD, KDM1A, MANF, GJA5, ATP7B, DNM1, VAC14, SIL1, SULT1E1, CDKN1B, NRAS, SPTLC2, JAK2, KDM4C, ATXN10, HMOX1, RET, CCN2, MAP2K7, MAP2, TPO, PODXL, ADRA2C, APOB, ANO3, FOXG1, SERPINA3, NDUFB9, CHRM3, ACHE, LPA, SMPD1, CYP17A1, MSN, KIF1A, LARS2, NPC2, IL12B, OMD, ZP3, JAG1, SMN2, PANK2, FYN, TXN, GK, CDC42, CASP9, USH2A, ARPC3, PMP2, CHM, CHRNA4, HTR7, GSTP1, ABCG8, APOL1, RPS3A, KCNC3, STAT3, DRAXIN, COL17A1, SCN5A, UGT1A7, APPL1, NKX2-5, FGF10, HJV, PYGL, FASLG, DOCK8, GFM1, CTSD, XK, CSF3, IFNG, TUBB, CHUK, BMP2, NDUFA6, NDUFV1, RNF11, KCNT1, RPS27A, MGMT, NGF, CRK, CDK5RAP2, CDH1, CACNA1D, TYW1B, APP, CCND1, CNBP, UBE3A, UBQLN1, TGFB2, RB1, SCARB2, CALB1, GYS1, AP5Z1, GSTO2, KIF5A, H3-3A, LAMP1, FSCN1, SLC25A22, PSMA1, KCNQ1, EPHA4, OGDH, ADRB3, CX3CR1, IL1RN, PAFAH1B1, IL23R, MFN2, SAMD12, HTR1E, CHIT1, PRRT2, YWHAQ, ANO5, PPP1R1B, TNNI3K, BTNL2, DVL1, POLG, SULT1A3, PTCH1, DDX3X, TFR2, GRK5, UGT2B15, HSPG2, ORM1, NDUFS7, SUCLG1, CD4, AXIN2, HTR1D, TBX5, ALB, GDNF, SULT1A1, TRPM7, GSK3B, STAT1, CDKN3, ALMS1, ERBB2, DNAJC5, GRIN2A, BIN3, NGFR, PABPN1, PFKM, KMT2B, SLC30A10, DDX41, CD8A, TBX20, ADRA1B, DES, NDUFB11, SOD2, TRH, ABCB7, TIMMDC1, ATXN1, APAF1, STUB1, BSCL2, DLG4, ITIH1, ATCAY, SMAD4, SI, CASP1, GLI3, MDH2, PACRGL, PIKFYVE, CLIP1, WASHC4, MT-ND4, UGT1A4, NOS2, CAST, ALOX5, KIT, SLC41A1, CLPB, TNNT2, LMX1B, HBG1, GCLM, TYROBP, IL4R, SLC6A4, HSD17B10, NALCN, PHOX2B, PARP1, RPL23A, CLCN1, CRHR1, ITPKB, BACE1, IKBKB, SPR, SYP, KCNIP4, CD209, TPP1, SYNJ1, ICAM1, TPM3, GPR37, GEMIN4, MCCC1, TMEM106B, UQCC3, ATP2A2, ERCC8, STEAP3, MYO7A, REEP1, CCR5, CAT, NDUFS8, SLC25A16, TRIM2, NDUFA2, ELANE, ALDH2, GBF1, SUCLA2, COQ4, WDTC1, POMC, SLC47A1, TPPP3, PTN, C1R, A2M, GNE, PDE4B, PKD1L1, IDH1, BAX, ARID1B, PSPN, NDUFB10, SLC6A3, NLRP3, ARSA, UBE2L3, DAO, PDSS1, GARS1, MMP9, NDUFA9, HGF, CLN3, GJB1, VHL, PDE8B, SCO2, FBN1, UGCG, TBP, SPTBN2, PPM1D, BRD4, HLA-DRB5, SEPTIN4, TK2, CYP3A5, DGUOK, MAP2K2, PROM1, LMX1A, ACTB, MARS1, REN, YARS1, SLC22A6, SMN1, PIK3C3, MYBPC1, PKD2, VAMP1, HMGB1, INPP5F, SACS, C3, PITX2, IGF2R, LRP6, VEGFA, FGF8, IREB2, MAF, PLCB1, TWIST2, ABHD12, JPH3, PRKCG, DCAF17, BCHE, ATN1, DOCK3, GLP1R, SDHB, MB, TCAP, PJVK, CAPN3, THY1, MT-ND6, UBC, UGT1A8, CHRNB2, MTR, SQSTM1, HTR2A, ABCA1, GRIN1, FRY, PHF1, HNRNPA2B1, RELN, PRSS1, PIN1, MFHAS1, GALC, TBC1D15, SFRP4, FGD4, RAB7A, EIF4G1, HTR2C, PPP3CA, STK39, UGT2B7, NAGLU, PON3, PSMC4, RBM8A, F2, NTS, CHCHD2, CYFIP2, SLC26A4, GATA4, MCF2L, NTF4, ARL13B, BCL2, CUL1, MASP2, TERT, IL17RA, KLHDC1, F9, SYT11, TWNK, DNAJC1, MSR1, PML, KDM6A, MAPK8IP1, FARSB, CYP19A1, BCKDK, CALM2, NCAPG2, CBS, MAPK1, ERBB4, ADRA2B, GATD1, SNX27, HMGCR, FAF1, PCSK1N, EEA1, LIG4, PRF1, PLEKHG5, MTA1, DICER1, CYP1A1, KMT2D, SBF2, PPP2R2B, NOTCH2, NPHP1, GPX1, SELENOT, BRCA2, COASY, EIF2AK3, DHCR24, PDE10A, HTR1B, CSF1, ATAD1, SERPINA1, SORL1, SCN3A, SPG21, DEFA4, PLP1, ATG16L1, PKD1L2, HNF1A, FCGR2A, MYH6, ADA, PKDREJ, SCN4A, TYMP, SLC17A5, KCNE2, INSR, HLA-B, MTOR, IGFALS, TCF20, GAL, NEDD8, GNAO1, PTH, PIK3R1, RTN2, AXIN1, NTRK1, CYBA, KARS1, SYNM, FGFR2, TCOF1, RBFOX3, LRP5, CNR1, DYNC1H1, DRD4, GABRB3, SPG11, PRODH, VPS29, PARL, HCN4, IL4, CYP2C9, FCER2, DBT, FIS1, HCCS, COQ9, PDSS2, CASP8, TARDBP, LRRK2, ABCA7, HK1, LHFPL2, GRK3, HPGDS, CBLL2, HNMT, PTPRQ, PSAP, LRP1, GSTA4, ATL1, NIPA1, MYH7, NOD2, PDHA1, ISG15, IKBKG, TPK1, SAR1B, WRN, CYP3A43, SLC18A3, GFI1B, SOX2, HSPA9, TRPA1, CCDC62, SDHA, TP73, MYOD1, APH1A, NDUFA12, SMAD3, ZNF687, GABPA, PMPCA, MCM2, VSNL1, PPARGC1A, ELP4, ATXN7, ATXN2, AHR, UNC13A, DNAJB6, GLRA1, CTSC, GYG1, CSF2, SOX9, HLA-DQB1, NUP85, AGTR1, ICOSLG, EGF, MMP13, EZH2, GOSR2, MPO, IDUA, TET2, LRRK1, C1QBP, PPARG, IRGM, ZNF746, COX8A, CCL5, COX10, FOS, PICALM, FMR1, ATP2B3, WAS, NAT2, RAG1, MECOM, SLC22A1, MT-CO3, PM20D1, PACRG, GIGYF2, NPPA, TMEM175, RAI1, FAS, SPAST, NDUFAF4, MAPK14, GNB1, CD40, LY6E, GABRG3, PDGFRB, IFT74, CNTN2, NKX2-1, CDKN2C, PRSS53, RING1, HCRT, EGR2, PIGQ, CCDC82, GAD2, VPS26B, PES1, CDKN2A, CDK5R1, MBL2, DARS2, ATP5F1A, HNRNPH2, NANOG, ALK, TBX22, OGT, IL2RB, MAP4K4, JPH1, RPE65, DHX16, PDZD7, HTRA1, FN1, TNFRSF1A, OPTN, ZAP70, FKBP1A, MT-ATP6, SRC, BECN1, STBD1, MAPK3, TP53, RPL18, ALDH1A1, GRIA4, OCRL, HRAS, LCK, PTPRC, OPA1, SUGCT, GSTK1, CRX, ADRA1A, PIP4P2, DNAJC6, GLA, PGAM5, SLC2A13, NOTCH3, PTGS1, MRE11, INAVA, APOA1, NF1, ALAS2, GAA, PIK3CG, PAX6, NOS3, INPP5E, KCNJ4, SLC33A1, KEAP1, MAP1B, SLC15A1, SCN11A, HLA-DRA, TLR5, AIFM1, ARPC1B, CHMP2B, GAP43, CHMP4B, ADIPOQ, SYT17, SET, PEX7, SLC2A4RG, MYH11, HLA-DQA1, GAD1, SNX3, RD3, COL19A1, CAMK2G, CDH8, PDGFRA, HFE, DDC, TUBB2A, SST, FKRP, SAA1, ITPR1, SLC22A3, DHFR, CLN6, SNCAIP, PPARA, UGT1A3, UBE2E3, TFRC, MYD88, PDGFB, TF, CTLA4, ATP1A2, TSEN54, TSC2, AQP4, KLK6, ADCY5, CD36, MDM2, SOX4, TXNDC15, TGFB1, S100B, ORM2, EPM2A, CSTB, MSX1, DKK1, KCTD7, AGRN, EPHA3, HDAC4, GRID2, VPS13C, SREBF1, HSPBP1, CALB2, LAMC2, GRM5, SLCO6A1, PDYN, FXN, ITM2B, H2AC18, TNNT1, CARD9, PLG, AUP1, KCNA1, MSRA, ABCG2, DRD3, LRP2, AIMP2, OCLN, TBX2, RAB5B, DMD, ANXA11, KRAS, PTRH2, APTX, PDCD1, TNNI3, PSMD4, P4HTM, PNKD, ERLIN2, GRIA1, MMP14, TUBB2B, NDUFS4, LHX3, TAF13, CYBB, NDUFA10, MFSD8, UNC13C, VPS11, DENR, MMACHC, VPS13B, UCHL1, CYP1A2, FGF14, DPP6, ELP1, LDHB, TG, TBX4, BCKDHA, PIK3CA, PON1, UBTF, PPT1, PARK7, CYP2A6, GBA1, SIGMAR1, PPM1K, CRP, SLC9A7, ACTG1, MYC, DRD1, SULT1B1, EPO, NDUFV2, MAPT, ASPA, DNAAF3, YME1L1, COL1A1, ATP1A1, TNK2, ASXL1, CA8, HTR3A, JUP, ZNF165, SERPINH1, OLR1, SCN8A, MPV17, SURF1, BORCS7, DNAJC21, SGCE, FMC1, SPP1, GPT, NTRK2, SPTAN1, DLG1, CHRNA3, SMUG1, ATXN3, WASHC5, C4A, CALCA, BEST1, CYP3A4, PAX5, NDUFAF3, HTR4, CCL3, CACNA1G, FGF2, TSPO, TPI1, SERPINE1, SNX1, ZFAT, PKD2L2, PRPH, SCN9A, GFAP, PLEKHM1, TAF1L, APOE, CREB1, COX5A, MT-CO1, RPL14, NUCKS1, PMM2, TGFBR2, NEK1, COL5A1, SP1, DNM1L, BPTF, RAD51C, ADNP, RRM2B, MAP3K13, NUBPL, HCN3, PEX26, SUMO1, TUBA3D, EFCAB6, IL2, AP4M1, EEF1A2, GSN, SPPL2C, PRKCSH, PGK1, LOC107987479, IRS4, CSF1R, FIG4, SF3B1, TRAP1, HTR2B, RAB39B, CLCN5, MAOA, BMP4, MMP2, SPTSSB, YWHAE, AGER, PDE6A, ARX, PEX3, PRPF6, CXCL12, PAX3, TREX1, PRDX1, CSNK2B, CSRP3, GJC2, TMEM67, KLF4, NUDT1, FRZB, PTGS2, DLD, NES, PLA2G6, ARIH2, CFH, U2AF1, LMOD1, TMPRSS9, GLE1, DNMT3B, SDHD, ARID1A, RBFOX1, ADRA1D, SLC50A1, SNX6, GRAP2, PDE11A, C19orf12, SH2D1A, SKP1, CYP2C18, APC, FLVCR1, PAX2, MT-ND2, MIF, UGT1A1, POU2F2, DZIP1L, COL4A1, NEFH, SIRT2, MCOLN1, THAP1, TLR1, GRM1, SULT1A2, ADARB2, BRAF, MUC1, SLURP1, WNT1, POU1F1, ADRA2A, HARS1, MME, KCNQ3, PITX3, MOBP, CFI, LIPA, CYP2C8, ENG, FEZ1, G6PC1, MTFMT, NEDD4, PLCB4, HPCA, BDNF, IL1B, GLI2, LRP8, TOMM40, NODAL, MT-ND3, CFAP410, ZNF646, DLST, DCTN2, MRAP, MBP, UGT1A10, UGT2B4, ELOVL4, CYCS, GYS2, TPH1, EIF2B4, FOXRED1, CLEC7A, SLC1A2, SMC1A, COX6B1, CASP3, CR1, CRYAB, BAP1, NCAM1, SCN10A, RAB8A, AR, CYP2U1, NDUFS1, RYR2, SNX2, MT-ND5, LOX, RAF1, ATG5, CYC1, HS1BP3, UBE2N, F13A1, GDF5, TNFRSF11B, CAB39L, CDKN2B, NECTIN2, GNAQ, PSEN2, FLNA, TSC1, ECM1, NFKBIA, PDP1, RAB7B, MAPK8, VIM, LINC02210-CRHR1, RNF144A, RELA, EXOSC3, OPRM1, TPPP, GRK6, CACNA1H, AP1S1, CTSF, SNX14, SFXN5, VSX2, HLA-A, MNDA, COX15, HLA-C, RAB40AL, NDUFS6, EIF2AK2, MMRN1, AQP2, ALX4, HRH1, NDUFS2, VDAC1, AIF1, FES, BAG3, HPRT1, MET, DRD5, KIF7, RAD51, FUNDC1, C9orf72, IL1A, PRKN, IARS2, NRGN, KIF5C, GABRR3, NRTN, GRIN3A, CXCR4, SOS1, BMP6, KCNH2, WNT3, ANG, NHLRC1, LRSAM1, SHH, GRIA2, EFNB1, CHRM5, GUSB, TBK1, TECPR2, SLC6A2, SIPA1L2, MAP3K5, TLR2, ATP1A3, WARS1, VLDLR, MAPK10, XPR1, HLA-DRB1, JUN, FAM47E-STBD1, ACMSD, NDUFA11, OTX2, MCM5, IRF5, CALM3, MT-ND4L, TMEM230, TENM4, WDR45, TNFRSF1B, CYP2B6, SIRT1, MUL1, NDUFB8, LEP, FGB, SYNGAP1, AP4S1, ENO1, ABL1, GCH1, CST3, GTPBP3, CNTNAP2, GABRA1, DDOST, LMNA, PDE4D, CHEK1, RANBP17, YARS2, TLR4, HTR1A, LAMP3, CLU, BCS1L, NDUFAF5, PTRHD1, HSP90AA1, ESR1, HNRNPDL, IL10RB, CYP27A1, MSH2, PHOX2A, ATP13A2, SEC63, MTHFR, MX2, EP300, GGT1, UNG, TUBA4A, NSF, SERPINA4, CHRM2, IL17A, TBC1D24, PSMB8, NDUFAF6, MMP3, SOD1, CDK4, POLG2, CP, ADORA2B, YWHAG, RAB3A, TPTE2, CHRM4, ANXA5, VCAM1, NFKB1, PNKP, ATG7, SH3TC2, CALR, DDIT4, GBE1, TIMP1, TRPM2, POLD1, SLC6A19, SPG7, CAPN2, BRCA1, TTN, ENTR1, EPG5, CIT, AKT1, STH, CYP1B1, GNS, SLC7A8, ADAMTS2, BST1, CACNA1C, SYN1, SNCA, NDUFA1, IL18, ENPP1, TBX3, SMARCB1, CAV1, DNAJB1, BIN1, CPT2, LDHA, AURKA, PRICKLE1, TUBA1B, MT-ATP8, AMBRA1, PHB1, COQ2, MT-CO2, GSTO1, INS, MAG, ADORA2A, DNAJB11, PNPLA2, ADH1C, TALDO1, SH3GL2, HIP1R, GRIN2B, ARSG, MED13L, IRS1, GP1BA, COX4I1, CD40LG, IMMT, MAPK9, HSPB8, CNTF, TBL1X, NOTCH1, CAV3, HADHA, UBB, NRG1, DGKQ, RIC3, SLCO1B3, THBD, KCNJ10, COQ7, SETX, UNC5C, CHI3L1, PKD2L1, SLC47A2, FOXO1, DNM2, NDUFS3, GCG, CDK6, UGT1A6, TBC1D9, TMC3, WWOX, BCOR, LYST, TYR, COMT, BCKDHB, UBE3C, PYGM, CLN8, PAH, ABCC8, SMARCA4, INPP5K, DLL1, ITPR3, ATP13A3, TCIRG1, SCN2A, TPM1, NDRG1, CUL4B, KCNJ2, CHCHD10, TAC1, MAP2K1, UBQLN4, MECP2, ETFB, HCFC1, CRYAA, HAMP, ADCY1, SLC6A20, PAM, TCL1B, WBP1L, ADORA1, HTRA2, LGI1, NPPB, ITGA8, CRH, HSPA4, GHRL, VIP, MYBPC3, ACO2, FBP1, PIK3CB, CTNNA3, ACACB, XDH, ENO2, VIPR1, AKT3, MYRF, CTSH, GSTT1, CXCL8, DHTKD1, EPHB2, ADAMTSL1, JRK, SLC5A7, IGHMBP2, GLIS1, NPY, HSPA8, NTRK3, ARTN, APH1B, IGLON5, ABCB4, PHYH, MFN1, ATP2C1, VAPB, SAG, WNT5A, RAB29, SLC40A1, HSPA1A, ADH7, PREP, AGAP1, ARHGEF9, ECE1, ALG11, GRIA3, FBXO48, PTEN, CDK1, CASQ2, MSH6, GFRA1, CETP, HSPD1, VCL, PLPPR1, EPRS1, G6PD, MSMB, CTSB, SACM1L, NEFL, NEU1, AP4B1, SLC2A14, PDE4A, SLC7A5, EDN1, RHOT1, ANK2, DMPK, IL6R, AHSA1, UBE2D2, DSG1, ERCC6, TRPV1, CDCP2, AAK1, MMP1, APCS, DSC2, CSNK1E, IGF1, MDGA2, DLG2, POTEF, P4HB, HEXB, CLCN2, ADCYAP1, CALHM1, IFNB1, JCAD, UBQLN2, EZR, ABCB1, HEXA, PANK1, SUFU, TH, PRKRA, SIAH1, PLD3, FGF20, COL3A1, TFAM, PINK1, SNCB, CRB2, DNMT3A, RAB27A, COL27A1, POU5F1, SLC22A2, CCNF, UPP1, FRMD4A, RPS8, HIF1A, LDLR, VPS26A, SCN1B, CDKN1A, PCDH19, CYP2D6, GAPDH, ZFYVE27, NOTCH2NLC, PIK3C2A, GLUD1, SORCS1, FAM47E, NPC1, HDC, FTL, PLAU, RRN3, HSF1, BCR, AARS1, PTPN11, GPNMB, NDE1, QDPR, UQCRFS1, PLD1, TMEM229B, TGM2, PKHD1L1, ATM, PSENEN, LAMP2, ALS2, DBN1, PRPH2, GATA5, PTS, RIT2, CDNF, VPS13A, AVPR2, ALAD, CNKSR3, ACADS, SLC18A2, ACE, ACTC1, TJP2, USP24, HOXD10, HLA-DPB1, KANSL1, MYCN, SULT2B1, HTT, HSPB2, KCNA2, IDE, NDUFAF1, KCNE1, DYRK1A, GSTM1, NOP56, ERBB3, FLG, RREB1, SERPINC1, NQO2, SRSF2, FGFR1, CYP2C19, HNRNPA1, CD19, RARS2, TAF1, NDP, PLA2G4A, ATG12, GLUL, EEF1A1, MATR3, CLN5, AARS2, TOR1A, SLC39A14, CACNA1A, SNCG, SLC11A2, HSPB1, MYORG, RPL35, FA2H, CEACAM6, YAP1, RAB5A, ADRB2, CHRNA7, TREM2, ARIH1, SLC45A3, NNMT, LINGO1, HRH3, IP6K2, CIZ1, HP, GJA1, AGT, PRNP, EIF2S1, LYRM7, GM2A, EN2, RETREG1, B2M, STXBP1, GNAS, PKHD1, PKD1, GDAP1, MEF2C, VDR, CHRM1, RHCE, CCL2

Column: table4.xlsx-GeneCards-Symbol
Caption: Click here for additional data file
Genes (1392): PCSK1N, PAX6, CSRP3, TPM3, GTPBP3, KDR, PPP1R1B, PTEN, COX6B1, RB1, NR4A2, CDK5, SERPINH1, WNT1, PPP2R2B, IDE, CHMP2B, NPPB, BSCL2, BRD4, RRM2B, TMEM175, ANG, RPL18, ENO2, KCNA1, TMEM126B, ANXA7, HLA-DRB1, SET, HMGB1, ELANE, RBFOX1, PMPCA, FGF20, ATXN3, IGHMBP2, LMX1B, ATL1, ALAS2, MBP, CCL3, EIF4G1, FAS, IL18, KIT, UBA1, SYT11, GRIN1, POLD1, TCAP, MYORG, COASY, PIK3C3, UNG, AUP1, BPTF, CLIP1, SCN11A, VPS11, CDK5R1, SMN2, ADAMTS2, SERPINC1, UBTF, MECP2, TPP1, CACNA1D, KCNQ3, RNF11, IL2, PHOX2B, MEF2C, CACNA1G, FES, MAPK14, PSEN1, MFSD8, SLC11A2, PTPRC, MET, GLUD1, LGI1, FLNA, NRAS, ADAM10, AARS2, ATP2C1, MAPK8, TUBB2A, DLG4, SMN1, RAB7A, NDUFA10, SEMA3A, TUBA4A, SORL1, UQCC3, PTGS2, DSG1, POU5F1, CHRNA4, SEPTIN4, PSMA1, CHEK1, EFNB1, GK, OCLN, CASP9, FGD4, GRN, BCR, EIF2B4, STXBP1, TGFB1, IDUA, MAOB, RAF1, RPL35, ATXN2, HIF1A, DDOST, PPP3CA, ARTN, MIF, ITM2B, PDHA1, IL17RA, CLEC7A, CPT2, CCNF, PSPN, CUL1, DICER1, MAPK9, RIC3, GRIA1, CHCHD10, JRK, PRDX1, EPO, PROM1, NOTCH3, PURA, THAP1, MAP2K1, CHAT, ACHE, DSC2, SRSF2, CASP3, VIM, ARSA, COQ4, PNPLA2, C1QBP, AR, HMGCR, HSP90AA1, SACM1L, AGT, DNM1L, BCOR, CLU, CTSF, SLC18A2, RING1, IL10, NTF4, BTD, SUCLG1, NRG1, ALS2, TH, ANKRD50, RAB39B, FLVCR1, NDUFA11, OMD, UBE3A, CPOX, TK2, LRP6, AVPR2, PHF1, PECAM1, DPP6, SST, GBA1, DLD, NPPA, FTL, AXIN1, CYP2U1, DDX41, NTF3, CUL4B, PSMC4, MAP3K13, NDUFA13, GNB1, SULT2B1, CBS, ADH1C, ANXA11, NDUFA9, CACNA1H, GYG1, TPK1, CD40LG, BACE1, GNAL, SYNJ1, HLA-DRB5, MNDA, WDTC1, APOB, SPG7, ERBB3, MT-ND5, SCN4A, NFE2L2, USH2A, CCDC62, ADAM17, PGK1, APTX, DNAJC6, WASHC5, SKP1, LHX3, DLST, CDKN2C, AIFM1, PDYN, SNX14, OPRM1, MT-CO1, AARS1, CLN8, DBH, SDHB, HSPA8, PRKN, TXNDC15, NDUFS1, SPART, IL4, SLC9A7, TJP2, DRD3, REEP1, MGME1, SPAST, NPHP1, TTR, ECE1, ACTB, ACO2, PDP1, ISL1, NDUFAF4, FUNDC1, FN1, VDAC1, LINGO1, MCM2, AIMP2, NKX2-1, HNMT, PTPN11, CDK1, PLP1, CLCN2, DNM1, BRCA2, ERLIN2, RAD51, STH, KCNA2, C4A, LARS2, CYP27A1, VEGFA, SERPINE1, HMOX1, HTT, HFE, CX3CR1, SI, SYP, ATCAY, TBC1D15, ABCB1, NEK1, STUB1, SAG, REN, SACS, MMP13, IREB2, PTCH1, SYNGAP1, TUBB, SERPINA3, NDUFA12, MYRF, RANBP17, IDH1, VPS26B, PDSS1, GABRG2, HPRT1, BMP2, ATP1A2, UBC, MTOR, DDIT4, GLUD2, ATAD1, STX1B, CDK5RAP2, C19orf12, PEX26, EIF2AK2, SELENOT, HIP1R, NOTCH1, PJVK, PTH, ADCY1, MSH6, CHCHD2, GIGYF2, MAPK3, NOTCH2, RAB5B, SOX2, ZFYVE27, B2M, FOXRED1, SIAH1, PACRG, TSEN54, WWOX, PLD3, ELAVL4, SETX, PVALB, BCHE, ACE, CLPB, HCRT, GAL, DNMT3A, VCAM1, BAG3, MOBP, ORC6, EPRS1, DNM2, MT-ND3, GFAP, MTHFR, ADORA2A, APOA1, ATXN10, NTRK1, VPS13C, YME1L1, NEU1, PABPN1, PSAP, MCCC1, KCNQ2, PDE6A, SP1, IL12B, SLC30A10, CD19, HSPG2, TFRC, LMNB1, NHLRC1, EPHB2, DAO, DMPK, UBE2D2, SH2D1A, NF1, INPP5F, PDGFB, MAP2K2, IL6, PRPF6, GJB1, GFM1, VPS13A, KCNH2, DCTN2, PRKCG, HDC, IGF1R, FXN, CHIT1, PAX2, COL3A1, LRP8, SCN2A, RYR1, ATP7A, SLC25A4, SNX1, TNFRSF10B, ACTC1, HEXA, BICD2, RNF19A, COX10, CFTR, UCHL1, SURF1, BCL2L1, PITX3, ACTA2, GCG, ALG11, CRYAA, PCDH19, TRAP1, KCNC3, MMACHC, CHUK, TAF1L, GFRA1, FASLG, APOE, ABL1, RPS27A, TBL1X, VDR, PDGFRA, SOS1, SLC6A20, NIPA1, IL1B, WARS1, MSR1, ABCA7, GRM1, CETP, PAH, CYCS, LRP1, DRD2, NDUFAF2, AMPD1, CDK6, NDUFB3, ALAD, GDAP1, CALB1, HSPD1, ATP6AP2, MTFMT, SLC11A1, DMD, ATM, MAF, MARS1, CR1, COMT, KCNT1, DRD1, ATP2A2, HNF1A, CTSC, CIZ1, CXCR4, APOL1, SCN1A, A2M, TP53, PRPH2, DGKQ, UBE3C, CYC1, HSPB1, PFKM, DARS2, CCR6, HLA-C, KCNE2, IMMT, NAIP, ERCC6, DVL1, STBD1, NODAL, TMEM70, CRX, CDKN2A, NPC1, RARS2, TGM2, LAMP1, PGAM5, DCAF17, DENR, CSF3, GGT1, DNMT3B, LDLR, COL4A2, PHB1, MSX1, STK11, LMX1A, AQP4, KCNJ2, IL4R, PSMD4, CTNNA3, GDNF, IL6R, TARDBP, MPZ, HTR2A, DRD4, TF, PRODH, CXCL8, MAPK10, DOCK8, NKX2-5, SNCAIP, SOX11, SMARCA4, SCN8A, ASCL1, CXCL12, GATA5, MAP2K7, PLAU, TBK1, CAPN1, CACNA1A, KLF4, TXN, PRKCSH, TRPV1, SNX2, NDP, LRRK1, DYNC1H1, MASP2, MECOM, BST1, WAS, MFN2, TOMM40, AP5Z1, NDUFAF1, CLN5, ALK, MSN, SLC25A22, OGG1, C1R, HSPA9, CTNNB1, GRIA3, LDHA, TALDO1, KDM6A, WNT10B, KCNJ10, IAPP, GSTO1, MMP3, PML, PON2, CYBB, MYH6, AP4S1, BRCA1, GSR, AQP2, UBB, RBFOX3, RAG1, TPPP3, SUCLA2, ADCY5, TBX1, NTRK3, WASHC4, PRKRA, SLC1A3, NCAM1, SORCS1, IRS2, TLR2, NCSTN, RELA, CAPN3, ANK2, EEF1A1, GLI3, SNX3, NDUFS3, PARP1, SOD2, VCP, TBX3, MDH2, DNAJB1, SLC39A14, MDM2, F13A1, CNR1, CAST, VSX2, NES, ADIPOQ, CNBP, HTRA2, ABCG2, COQ7, MED13L, ITPR3, GATD1, SOX4, PARL, NDUFV2, UBQLN1, CARD9, TBX22, SMPD1, TWNK, NDUFA1, SIL1, PSENEN, TCF20, TUBB3, CALB2, EN2, PRKAG2, VSNL1, STK39, ANO3, GNAO1, TIMP1, PINK1, NDUFAF6, ARID1B, GFI1B, FGFR1, DOCK3, YARS2, RD3, GRIN2A, DNAH8, PTPRQ, BIN1, FKRP, COL17A1, CDKN2B, FOXG1, SMAD3, GARS1, FGFR2, NAT2, MPO, PDE8B, HCFC1, VAPB, TMEM106B, TMEM67, PLEKHG5, GAD2, PTRHD1, GJA5, MT-ND2, CCND1, LMOD1, HP, TLR5, GEMIN4, UNC13A, CHRNB2, PON1, MTR, ABCC8, HARS1, MAOA, XDH, GRIA2, DNAJC13, ARHGEF9, PLCB1, SUMO1, SCN10A, OCRL, SNCG, IRS4, CFI, IL17A, SAMD12, NDUFS6, DDC, UBE2L3, DCTN1, VIP, GRAP2, PRF1, TECPR2, FTH1, SNX6, MSRA, RYR2, TRPA1, TBC1D24, TAC1, SLC26A4, RAB8A, COL1A1, G6PC1, TGFBR2, IGF1, AGRN, SLC1A2, SDHA, APC, ACMSD, HSPB8, IKBKB, LOXL3, NDUFA6, GSN, ALDH1A1, RELN, KLK6, PEX5, HGF, NDUFS4, EPM2A, MYD88, CD40, HCCS, ARID1A, HSD17B10, TUBA3D, HLA-DRA, RBM8A, NEFH, MBL2, CP, STAT1, GLI1, HADHA, SNAP25, TRPM7, INPP5K, MUC1, GUSB, FIS1, DGUOK, PLA2G6, ADORA1, KRAS, TFAM, ENG, PARK7, CD8A, PHOX2A, ACADS, MAG, FMR1, GDF6, MYH7, FA2H, GSTM1, FGF8, COX5A, HSPBP1, VAC14, GABRR3, NOS3, CTSH, GAPDH, NRGN, VCL, QDPR, PTS, RPS3A, ADCYAP1, ESR2, RAB40AL, PRNP, SRC, KMT2D, DHFR, TSPO, VLDLR, PIN1, HJV, HSPA5, AMBRA1, TBX20, WNT5A, CRYAB, MCOLN1, SLC2A1, NDUFS7, GCH1, HTR3A, CYP19A1, PPM1D, THBD, RET, U2AF1, IGF2, NALCN, GLE1, ITPR1, HS1BP3, GAMT, CASP8, HTR1A, UQCRFS1, WNT3, GHRL, SYT12, SIGMAR1, CLN6, LRRK2, SLC17A5, GAD1, AKT1, ACTG1, HNRNPA2B1, ADRB2, SPR, IL10RB, OPTN, FUS, LIG4, PANK1, HRAS, SLC6A2, NDUFS2, EZR, NPC2, WDR45, GABRA1, TLR4, GP1BA, GAA, SIPA1L2, PNKP, TENM4, CYP17A1, NOS2, AP4B1, AP4M1, MT-ND4L, GRID2, DHCR24, DDIT3, COQ8A, NEFL, NDE1, TNF, AAK1, SQSTM1, UBE2N, AGER, AKT3, GPNMB, GNE, RAB11A, NDUFS8, MMP1, C9orf72, LAMP2, OPA1, IL1A, POTEF, IGF2R, TYR, MATR3, H2AC18, GLP1R, NQO2, PPARA, S100B, GYS1, OGDH, P4HTM, CAV1, PHYH, MT-ND1, ADA, LEP, KIF1A, CD44, COX15, BECN1, TPI1, IL2RB, PSEN2, MYOD1, EIF2S1, GPX1, CST3, HNRNPDL, MAPK8IP1, MT-CO3, EP300, NOS1, UBQLN2, CYP1B1, SPP1, TNNI3, MAPT, ARIH2, CTSB, AURKA, CAPN2, NDUFV1, ERCC8, ANO5, PIK3R1, GYS2, GABRB3, ELP4, HBG2, TUBA1B, STAT3, CCR5, TLR1, NLRP3, DDX3X, YAP1, VPS26A, AVP, PDCD1, CREB1, SCO2, KIF5C, SPTLC2, NTRK2, TSC2, CCL2, PIKFYVE, HLA-DPB1, TPPP, BRAF, GRIN2B, HCN4, BCKDHA, MMP9, KDM1A, EFCAB6, RAB27A, HTRA1, DRD5, SH3GL2, VHL, BCL2, ALX4, GRIK2, ELP1, CCL5, ALB, ATP7B, MYO7A, IFNB1, ATP13A3, CNTN2, NDUFB11, P4HB, HPCA, MME, TREM2, NANOG, HK1, PIK3C2A, CD4, CFH, NOD2, MPV17, DKK1, SLC41A1, NUBPL, NFKBIA, DBT, CDC42, SLC20A2, RAB7B, IARS2, CALM2, ALOX5, GLI2, TCOF1, STEAP3, CDKN3, GSK3B, WRN, TMEM230, CALM1, TAF1, HLA-DQA1, PPARG, ARX, CD36, SMARCB1, SOX9, PIK3CA, ATP5F1A, SFXN5, LYST, GPR37, PRICKLE1, VIPR1, DLL1, FSCN1, NTS, HLA-A, GLA, DNAAF3, RNF144A, BDNF, TNFRSF1B, SGCE, ATP13A2, RAD51C, MFN1, EZH2, EPG5, TTN, TIMMDC1, TNNT2, CRHR1, ENO1, ODC1, RTN2, KIF5A, CSTB, IGLON5, FOXO1, CASP1, TERT, TFR2, PTRH2, COL27A1, AFG3L2, MSMB, SUGCT, H3-3A, TNFRSF1A, SYN1, SCN1B, SDHD, MMP14, DSC3, HNRNPH2, PLCB4, JUP, HRH3, CAT, LRP2, FCGR2A, ISG15, XBP1, XPR1, SERPINA1, RHOT1, PEX3, FIG4, AIF1, HAMP, TBP, GOSR2, JUN, ATN1, UNC5C, APP, COQ9, PODXL, KDM4C, ENTR1, DYRK1A, MCM5, ERBB4, CREBBP, NGF, HDAC4, PFN1, SPG21, EPHA3, NDUFB10, NOP56, KIF1B, HSPA4, PDE10A, COX8A, GAK, NDUFAF5, ABHD12, UBQLN4, CYBA, IRS1, BAP1, MAP1B, JAK2, SEPTIN5, USP40, GLIS1, TREX1, YWHAQ, FLG, JPH3, ESR1, TIA1, NEDD4, CDCP2, NFKB1, CDKN1A, CALR, SCN5A, ICAM1, AHR, GSTO2, KIF7, VPS13B, NUDT1, GCLM, SPG11, MT-ATP6, COQ2, VPS29, TOMM20, MYBPC1, OTX2, NSMCE2, F2, GLUL, FRMD4A, VPS35, CSNK1E, BCKDHB, MRAP, KCNE1, CSF1, CHRNA7, SLC6A3, KCTD7, CFAP410, CDH1, FGF2, COL4A1, CALM3, NDUFB9, TSC1, ARIH1, REM1, POMC, KCNQ1, TMPRSS6, REST, PLG, CDK4, SIRT1, NRTN, TUBB2B, GLS, NQO1, USP24, SHH, TBX2, ATG12, NGFR, CD209, POLG2, AP1S1, PRDM10, RETREG1, MYC, SPTLC1, VMA21, NUP85, INS, NDUFA2, CHM, VAMP2, CASQ2, GSTP1, DNMT1, EEA1, TMEM240, RAB5A, OGT, PICALM, CHI3L1, MYCN, APH1A, ABCB7, C3, CTSD, NAGLU, CDH2, GNAQ, DNAJB6, ATG5, NR1H4, SLC40A1, SCARB2, GALC, ABCA1, BCS1L, ETFB, TNNT1, NDUFB8, NBN, EPHA4, ATP2B3, SPTAN1, MT-ND6, MAP2, YWHAG, FBXO48, HLA-DQB1, HNRNPA1, SCN3A, TBX4, PITX2, FOS, XK, CRP, COX4I1, FAF1, CDKL5, CHRNA3, CRH, CYFIP2, SLC18A3, IFNG, ALMS1, PDGFRB, PON3, MT-CYB, KEAP1, SAA1, ICOSLG, HUWE1, ANXA5, RAB29, AXIN2, SPTBN2, SMC1A, TIMP3, JAG1, PNKD, CNTF, ATXN7, TOR1A, FRZB, SNCB, CLN3, HSPB2, PES1, APAF1, PMM2, PAX3, SNCA, LOX, TAF13, MSH2, DNAJC21, PAX5, BAX, CNTNAP2, MOGS, LPL, GM2A, MMP2, CSF1R, PANK2, PRSS1, SLC5A7, SNX27, TCIRG1, PYGM, CALCA, FGF14, GAP43, CAMK2G, BMP4, DNAJC5, SLC6A4, EGFR, PRPH, LMNA, PIGQ, ATP1A3, NNMT, MT-ND4, EXOSC3, TBX5, MT-ATP8, RAB3A, POU1F1, POLG, SOD1, NOTCH2NLC, MB, CSNK2B, GPT, MT-CO2, GNAS, CDKN1B, LYRM7, IFT74, KMT2B, GJA1, BMP6, FGF10, LRP5, COL5A1, EIF2AK3, CSNK1D, PPARGC1A, MAPK1, NPY, OLR1, BTNL2, GRM5, GJC2, TYROBP, ARL13B, ARSG, PPT1, NEDD8, RPE65, FBN1, IL1RN, SMAD4, TYMP, IKBKG, INPP5E, CHMP4B, HLA-B, AGL, ATXN1, PLA2G4A, ADNP, KANSL1, RIT2, SLC33A1, LDHB, MYH11, PSMB8, TGFB2, AGTR1, EGF, APPL1, RAB10, G6PD, TPH1, NDUFAF3, ERBB2, ZFYVE26, KARS1, CAV3, UBE2E3, INSR, PLD1, MFHAS1, CACNA1C, TP73, DES, MGMT, FLI1, SUFU, TWIST2, FBXO7, MYBPC3, SCN9A, PRRT2, CYP2D6
